Paper: PMC11042942
Gene lists read by software from the paper's tables and supplementary files (Rummagene). Names were converted to human gene symbols, whatever the organism studied; row order is not kept.

Column: aging-16-205712-s002.pdf-2-Gene
Genes (12): GAPDH, JAK1, JAK2, JAK3, STAT1, STAT2, STAT3, STAT4, STAT5A, STAT5B, STAT6, SUSD4
